Source: Rummagene, which extracts columns of genes from supplementary tables. Genes are given as human symbols even where the study used another organism, and not in the table's order.

Genes (571): AADAT, AARS2, ABCB6, ABCB9, ABCC10, ABCC3, ABCC5, ABI3, ACAD10, ACBD6, ACER3, ACTR2, ADAM8, ADAMTS13, ADAMTSL1, ADCK5, ADCY7, AFAP1, AGAP3, ALDH3A1, ALKBH6, ALOX15B, AMDHD2, AMIGO2, AMT, ANKRD52, AP1G2, AP5Z1, APBB3, APOL1, APOL2, APOL3, APOL6, AREG, ARFRP1, ARHGAP30, ARHGAP39, ARHGAP4, ARHGAP5, ARHGDIB, ARHGEF1, ARPC1B, ARPC3, ARPC5, ARRDC1, ASIC3, ASPHD2, ASPRV1, B2M, B4GALNT4, B9D1, BAG5, BBS1, BCL2A1, BRF1, BRICD5, BRME1, BST2, BTBD19, BTG1, BTK, C1GALT1C1L, C1QTNF6, C1orf159, C20orf96, C2orf92, C6orf141, CA9, CACNB3, CASP1, CASP10, CBLN3, CCDC154, CCDC159, CCDC40, CCDC74A, CCDC78, CCDC88B, CCDC91, CCM2, CCNL2, CCR2, CCR5, CD180, CD274, CD28, CD300A, CD37, CD40, CD48, CD52, CD53, CD74, CD82, CD83, CD86, CD8A, CD8B, CDC37, CDC42, CDC42SE2, CDH24, CDH26, CDK10, CDK20, CDK3, CDK5RAP3, CELF2, CENPO, CENPT, CEP97, CFAP119, CFAP91, CHI3L1, CLCN2, CLIP4, CNPY3, COL17A1, COL9A2, CPA4, CPT1B, CPT1C, CRYBB1, CSAD, CST6, CTSG, CTSH, CXCL10, CXCL16, CXCL3, CXCL5, CXCL9, CYBA, CYTH2, D2HGDH, DACT3, DALRD3, DCST2, DDX5, DEFB124, DENND2D, DERL3, DGCR8, DGKQ, DHX16, DLG5, DNAJC9, DOCK10, DOK2, DRC12, DRC3, DRC4, DSC3, DUOX1, E2F6, E4F1, EBF4, ECEL1, EDA2R, EME2, EML2, ERCC3, ETS1, EVI2A, EXD3, FAHD2A, FAM107B, FAM156B, FAM229A, FAM229B, FAM47E, FAM53A, FBXL6, FBXL8, FBXO6, FCER1A, FCHO1, FCHSD1, FCSK, FERMT3, FGD2, FGL2, FHL5, FHOD1, FLI1, FLYWCH1, FNBP1, FOXP4, GBP2, GET4, GGA1, GIMAP6, GLI4, GOLGA8A, GPR183, GPRIN3, GPSM3, GRB2, GREB1, GRK2, GRN, GSAP, GZMK, HAGHL, HAVCR2, HCLS1, HCN3, HDAC10, HDAC11, HEATR6, HES1, HEXD, HGS, HLA-A, HLA-B, HLA-DMA, HLA-DMB, HLA-DOA, HLA-DPA1, HLA-DPB1, HLA-DQA1, HLA-DQA2, HLA-DQB1, HLA-DQB2, HLA-DRA, HLA-DRB1, HLA-DRB5, HLA-F, HMGXB3, HSD17B3, HSF4, HSPA6, HVCN1, IDO1, IDUA, IFI30, IGF1R, IGHMBP2, IL10RA, IL10RB, IL2RG, IL34, INHA, INTS4, IP6K2, IRF2, IRF5, IRF7, IRF8, ITGA3, ITGAL, ITLN2, KCNAB2, KCNAB3, KIAA1755, KIFC2, KLHL17, KLRC4, KRT14, KRT15, KRTCAP3, KYAT1, L3MBTL1, LACTB, LAP3, LAPTM5, LAT2, LAYN, LCP1, LGALS7B, LGALS9, LILRB1, LILRB4, LIME1, LPAR5, LPXN, LRRC14, LSP1, LTB4R, LTB4R2, LTO1, LY6G6C, LY86, LY9, LY96, LYSMD2, MAN2B1, MAN2C1, MAPK11, MAPK12, MC1R, MICAL1, MICALL2, MIGA2, MILR1, MLPH, MOCOS, MPEG1, MR1, MRNIP, MROH1, MROH6, MRTFA, MTHFSD, MYO1G, MYO7A, MYO9B, NADSYN1, NAT9, NBPF1, NCF1, NCKAP1L, NDRG1, NECTIN3, NICN1, NINL, NIPA1, NKX3-1, NLRC4, NLRP1, NMI, NOD2, NOMO1, NPDC1, NPHP4, NRBP2, NRROS, NUP85, OAS2, OASL, OGFOD2, OLR1, ORAI3, OSBPL7, OSR1, OSTF1, P2RX6, P2RY1, PABPC1L, PABPN1, PAN2, PARP10, PARVG, PAXX, PCDH19, PCDHB13, PCDHGA6, PCNX3, PDE1A, PDZD8, PHKG2, PHYHD1, PIAS3, PIEZO1, PIGG, PIGO, PIK3AP1, PIK3IP1, PIK3R5, PILRB, PJVK, PKP1, PLD2, PLEKHG3, PLEKHG4, PLEKHO1, PLK2, PLPP5, PLSCR3, PLXNA1, PLXNA3, PLXNA4, PLXNB3, PMEPA1, PNKP, POLM, POMT2, PPFIBP2, PPP1R18, PPP1R9B, PRDM15, PRKCA, PRKCB, PRKCD, PRSS53, PSMB10, PSMB8, PSMB9, PSME1, PSME2, PSRC1, PTK2B, PTPDC1, PTPN18, PTPN6, PWP2, PYROXD2, QPCT, RAB24, RAB8B, RABL2A, RABL2B, RAC2, RAD9A, RAPGEF1, RARA, RCBTB2, RECQL5, RELL2, REM1, RHBDF1, RHBDF2, RHBDL1, RHOT2, RHPN1, RILPL2, RNASEK, RNASET2, RNF112, RNF215, RNF216, RNF227, RPP38, RPS6KA1, RTP4, SAMD10, SAP30BP, SASH3, SCIMP, SCRIB, SCUBE2, SEMA4A, SEMA4C, SEMA4D, SFXN3, SGSH, SGSM2, SH2D1A, SH3BP1, SH3GLB2, SHC1, SHFL, SHOX2, SIGLEC11, SIGLEC9, SIN3B, SIPA1, SLAMF7, SLC12A9, SLC15A3, SLC25A29, SLC25A35, SLC26A11, SLC2A6, SLC37A2, SLC38A6, SLC44A3, SLC45A3, SLC9A5, SLX1A, SMAD9, SNX20, SNX22, SPATA20, SPATS2, SPESP1, SPG7, SPNS1, SS18L1, SSH3, STARD5, STAT1, STAT2, STAT4, STK11IP, STX16, STX1B, SYK, SYNJ2, TAF1C, TAP1, TAP2, TAPBP, TASL, TBC1D12, TBKBP1, TBX2, TCF15, TCF7, TCTN1, TELO2, TEPSIN, TFEB, THBS3, THOC5, TLR2, TLR8, TMC6, TMC7, TMCO6, TMEM150B, TMEM175, TMEM234, TMEM255A, TMEM273, TMEM44, TMEM80, TMEM91, TMSB4X, TNFAIP6, TNFRSF10B, TNFRSF14, TNFRSF18, TNPO2, TPBG, TPSD1, TRAF4, TRIM21, TRIM22, TRIM3, TRIM69, TRMT10A, TRPM4, TRPV1, TRPV2, TSEN54, TSLIG3C, TTLL3, TXNRD2, UBA7, UBE2L6, UCKL1, UCN, ULK3, UNC93B1, UPK1B, UPK3BL1, USF1, VAX2, VMAC, VMP1, VPS9D1, WARS1, WBP1, WDR27, WDR55, WDR59, WDR73, WDR91, WIPF1, ZDHHC1, ZDHHC11, ZDHHC23, ZFP28, ZGPAT, ZNF112, ZNF177, ZNF239, ZNF311, ZNF341, ZNF385A, ZNF415, ZNF506, ZNF512B, ZNF513, ZNF517, ZNF585A, ZNF600, ZNF655, ZNF706, ZNF862
Column: mmc4.xlsx-Adipose_UP-Ensembl_Gene_ID

Genes (583): AADAT, AARS2, ABCB6, ABCB9, ABCC10, ABCC3, ABCC5, ABI3, ACAD10, ACER3, ACTR2, ADAM8, ADAMTS13, ADAMTSL1, ADCK5, ADCY7, AFAP1, AGAP3, ALDH3A1, ALKBH6, ALOX15B, AMDHD2, AMIGO2, AMT, ANKRD52, ANXA8, ANXA8L1, AP1G2, AP5Z1, APBB3, APOL1, APOL2, APOL3, APOL6, AREG, ARFRP1, ARHGAP30, ARHGAP39, ARHGAP4, ARHGAP5, ARHGDIB, ARHGEF1, ARPC1B, ARPC3, ARPC5, ARRDC1, ASIC3, ASPHD2, ASPRV1, B2M, B4GALNT4, B9D1, BAG5, BBS1, BCL2A1, BRF1, BRICD5, BRME1, BST2, BTBD19, BTG1, BTK, C1QTNF6, C1orf159, C20orf96, C2orf92, C6orf141, CA9, CACNB3, CASP1, CASP10, CBLN3, CCDC154, CCDC159, CCDC40, CCDC74A, CCDC78, CCDC88B, CCDC91, CCL3, CCL4, CCM2, CCNL2, CCR2, CCR5, CD180, CD274, CD28, CD300A, CD37, CD40, CD48, CD52, CD53, CD74, CD82, CD83, CD86, CD8A, CD8B, CDC37, CDC42, CDC42SE2, CDH24, CDH26, CDK10, CDK20, CDK3, CDK5RAP3, CELF2, CENPO, CENPT, CEP97, CFAP119, CFAP91, CHI3L1, CLCN2, CLIP4, CNPY3, COL17A1, COL9A2, CPA4, CPT1B, CPT1C, CRYBB1, CSAD, CST6, CTSG, CTSH, CXCL10, CXCL16, CXCL3, CXCL5, CXCL9, CYBA, CYTH2, D2HGDH, DACT3, DALRD3, DCST2, DDX5, DEFB124, DENND2D, DERL3, DGCR8, DGKQ, DHX16, DLG5, DNAJC9, DOCK10, DOK2, DRC12, DRC3, DRC4, DSC3, DUOX1, E2F6, E4F1, EBF4, ECEL1, EDA2R, EME2, EML2, ERCC3, ETS1, EVI2A, EXD3, FAHD2A, FAM107B, FAM156A, FAM229A, FAM229B, FAM47E, FAM53A, FBXL6, FBXL8, FBXO6, FCER1A, FCHO1, FCHSD1, FCSK, FERMT3, FGD2, FGL2, FHL5, FHOD1, FLI1, FLYWCH1, FNBP1, FOXP4, GBP2, GET4, GGA1, GIMAP6, GLI4, GOLGA8A, GPR183, GPRIN3, GPSM3, GRB2, GREB1, GRK2, GRN, GSAP, GZMK, HAGHL, HAVCR2, HCLS1, HCN3, HDAC10, HDAC11, HEATR6, HES1, HEXD, HGS, HLA-A, HLA-B, HLA-DMA, HLA-DMB, HLA-DOA, HLA-DPA1, HLA-DPB1, HLA-DQA1, HLA-DQA2, HLA-DQB1, HLA-DQB2, HLA-DRA, HLA-DRB1, HLA-DRB5, HLA-F, HMGXB3, HSD17B3, HSF4, HSPA6, HVCN1, IDO1, IDUA, IFI30, IGF1R, IGHMBP2, IKBKE, IL10RA, IL10RB, IL2RG, IL34, INHA, INTS4, IP6K2, IRF2, IRF5, IRF7, IRF8, ITGA3, ITGAL, ITLN2, KCNAB2, KCNAB3, KIAA1755, KIFC2, KLHL17, KLRC4, KRT14, KRT15, KRTCAP3, KYAT1, L3MBTL1, LACTB, LAP3, LAPTM5, LAT2, LAYN, LCP1, LGALS7, LGALS9, LILRB1, LILRB4, LIME1, LPAR5, LPXN, LRRC14, LSP1, LTB4R, LTB4R2, LTO1, LY6G6C, LY86, LY9, LY96, LYSMD2, MAN2B1, MAN2C1, MAPK11, MAPK12, MC1R, MICAL1, MICALL2, MIGA2, MILR1, MLPH, MOCOS, MPEG1, MR1, MRNIP, MROH6, MRTFA, MTHFSD, MYO19, MYO1G, MYO7A, MYO9B, NADSYN1, NAT9, NBPF1, NBPF14, NBPF15, NCF1, NCKAP1L, NDRG1, NECTIN3, NICN1, NINL, NIPA1, NKX3-1, NLRC4, NLRP1, NMI, NOD2, NOMO1, NPDC1, NPEPL1, NPHP4, NPIPA5, NRBP2, NRROS, NUP85, OAS2, OASL, OGFOD2, OLR1, ORAI3, OSBPL7, OSR1, OSTF1, P2RX6, P2RY1, PABPC1L, PABPN1, PAN2, PARP10, PARVG, PAXX, PCDH19, PCDHB13, PCDHB16, PCDHGA6, PCNX3, PDE1A, PDZD8, PHKG2, PHYHD1, PIAS3, PIEZO1, PIGG, PIGO, PIK3AP1, PIK3IP1, PIK3R5, PILRB, PJVK, PKP1, PLD2, PLEKHG3, PLEKHG4, PLEKHO1, PLK2, PLPP5, PLSCR3, PLXNA1, PLXNA3, PLXNA4, PLXNB3, PMEPA1, PNKP, POLM, POLR2J3, POMT2, PPFIBP2, PPP1R18, PPP1R9B, PRDM15, PRICKLE4, PRKCA, PRKCB, PRKCD, PRSS53, PSMB10, PSMB8, PSMB9, PSME1, PSME2, PSRC1, PTK2B, PTPDC1, PTPN18, PTPN6, PWP2, PYROXD2, QPCT, RAB24, RAB8B, RABL2A, RABL2B, RAC2, RAD9A, RAPGEF1, RARA, RASSF5, RCBTB2, RECQL5, RELL2, REM1, RHBDF1, RHBDF2, RHBDL1, RHOT2, RHPN1, RILPL2, RNASEK, RNASET2, RNF112, RNF215, RNF216, RPP38, RPS6KA1, RTP4, SAMD10, SAP30BP, SASH3, SCIMP, SCRIB, SCUBE2, SEMA4A, SEMA4C, SEMA4D, SFXN3, SGSH, SGSM2, SH2D1A, SH3BP1, SH3GLB2, SHC1, SHFL, SHOX2, SIGLEC11, SIGLEC9, SIN3B, SIPA1, SLAMF7, SLC12A9, SLC15A3, SLC25A29, SLC25A35, SLC26A11, SLC2A6, SLC35E2B, SLC37A2, SLC38A6, SLC44A3, SLC45A3, SLC9A5, SLX1B, SMAD9, SNX20, SNX22, SPATA20, SPATS2, SPESP1, SPG7, SPNS1, SS18L1, SSH3, STARD5, STAT1, STAT2, STAT4, STK11IP, STX16, STX1B, SYK, SYNE3, SYNJ2, TAF1C, TAP1, TAP2, TAPBP, TASL, TBC1D12, TBKBP1, TBX2, TCF15, TCF7, TCTN1, TELO2, TEPSIN, TFEB, THBS3, THOC5, TLR2, TLR8, TMC6, TMC7, TMCO6, TMEM150B, TMEM175, TMEM234, TMEM255A, TMEM273, TMEM44, TMEM80, TMEM91, TMSB4X, TNFAIP6, TNFRSF10B, TNFRSF14, TNFRSF18, TNPO2, TPBG, TPSD1, TRAF4, TRIM21, TRIM22, TRIM3, TRIM69, TRMT10A, TRPM4, TRPV1, TRPV2, TSEN54, TSLIG3C, TTLL3, TXNRD2, UBA7, UBE2L6, UCKL1, UCN, ULK3, UNC93B1, UPK1B, USF1, VAX2, VMAC, VMP1, VPS9D1, WARS1, WASHC1, WBP1, WDR27, WDR55, WDR59, WDR73, WDR91, WIPF1, ZDHHC1, ZDHHC11, ZDHHC23, ZFP28, ZGPAT, ZNF112, ZNF177, ZNF239, ZNF311, ZNF341, ZNF385A, ZNF415, ZNF506, ZNF512B, ZNF513, ZNF517, ZNF585A, ZNF600, ZNF655, ZNF706, ZNF862
Column: mmc4.xlsx-Adipose_UP-Gene_Symbol

Genes (611): AADAT, AARS2, ABCA1, ABCA10, ABCA9, ABCC10, ABI2, ACACB, ACAP3, ACKR1, ACO1, ACVR1C, ACVR2B, ADAM11, ADAM33, ADAMTS1, ADAMTS12, ADAMTS15, ADAMTS3, ADAMTS4, ADAMTS5, ADAMTS7, ADAMTS9, ADAMTSL4, ADCY3, ADCY4, ADIPOQ, ADRA2A, AFG2B, AGAP4, AGPAT2, AK4, AKT3, ALDH1L1, ALDH3A1, ALDOC, ALOX12, AMOTL2, ANGPTL4, ANK2, ANKRD35, ANKRD65, ANKS3, AOC3, APBA2, ARHGAP10, ARHGAP42, ARHGEF10, ARHGEF15, ARHGEF4, ARL4D, ARL6, ARMCX4, ARSK, ASPA, ATF4, ATP23, B3GNT8, BCAR3, BCL2L2-PABPN1, BCL6B, BEND5, BICDL1, BNC2, BOK, BPHL, BRF1, BTBD19, BTBD3, BTNL9, BYSL, C11orf96, C15orf62, C1GALT1C1L, C1QTNF1, C1QTNF9, C2orf69, C2orf92, CACHD1, CALML6, CAMK1, CARHSP1, CASKIN2, CASTOR1, CBR3, CCDC102B, CCDC178, CCL2, CCL26, CCN1, CD300LG, CDC42BPA, CDH26, CDK3, CDKL5, CDKN2B, CDO1, CDON, CEBPD, CELSR1, CH25H, CHODL, CHRDL1, CHST12, CHST3, CHSY3, CIDEA, CIDEC, CLDN5, CLEC1A, CLEC3B, CLSTN2, CMA1, CNFN, CNTFR, CNTNAP1, CNTNAP3B, COL27A1, COL4A1, COL4A2, COL4A5, COL5A3, COL8A2, COPG2, CRB2, CRISPLD2, CRNN, CROCC, CRYBG1, CSAD, CSPG4, CSTA, CSTB, CTIF, CUEDC1, CYP4B1, CYP4X1, CYSRT1, DAPL1, DAXX, DCHS1, DCLK1, DCUN1D3, DDIT3, DEFB1, DEFB132, DENND2A, DENND2B, DEPP1, DGAT2, DIP2C, DIPK2B, DIXDC1, DLC1, DLK2, DMWD, DOCK1, DRC12, EBF3, ECHDC2, ECM1, EFS, EGFL6, EGFLAM, EID2B, ELFN1, ELOVL5, EML3, EMP1, ENDOU, ENO2, ENOSF1, EPHA1, EPHA2, EPHA4, EPHB3, ERO1A, EVA1C, EXD3, FABP4, FABP5, FADS2, FAM110C, FAM110D, FAM120C, FAM193B, FAM43B, FAM47E, FAM53C, FAM89A, FANCC, FARP1, FASN, FAT4, FBF1, FBXL18, FBXL8, FGD1, FGD5, FGFR1, FJX1, FLT4, FMO2, FOLR2, FRAS1, FRMD1, FRMD4A, FTO, FTSJ3, FZD10, FZD4, G0S2, GABRE, GALNT16, GARNL3, GAS1, GFOD2, GFPT2, GHR, GJA4, GLI2, GLI3, GLP2R, GLUL, GPAM, GPD1, GPHN, GPR4, GRAMD1C, GREB1L, GRHL1, GSTT2, GSTT2B, GTF2IRD2B, GUCY1A2, GYG2, HAS1, HECTD2, HEPACAM, HHIPL1, HIGD1B, HILPDA, HIVEP3, HLA-DQA1, HLA-DQA2, HOXD8, HSPA12A, HSPA12B, HSPB1, IFI27, IGF1, IL17RD, IL1RN, IL36R, IL6, INF2, INSIG1, INTU, IRF7, ITGA7, ITIH5, ITPKC, ITSN1, KANK3, KANK4, KCNMB3, KCNT2, KCP, KCTD1, KIAA1614, KIF25, KIF7, KIRREL1, KLF5, KLF8, KLHL13, KLK10, KLK8, KRT13, KRT15, KRT4, LAMA4, LAMA5, LAMC3, LCN10, LCN2, LCN6, LDB2, LDLRAD2, LGALS12, LGALS7B, LGI4, LIPE, LLGL1, LMF1, LNX1, LOC124900286, LONP1, LPAR6, LRMDA, LRP12, LVRN, MAGI1, MAL, MAP1LC3C, MAP3K13, MAP3K6, MAP6D1, MARS2, MAST4, MCAM, MDFI, MEDAG, MEIS1, MEOX1, MEST, METTL1, MGARP, MIF, MIPEP, MMP19, MMRN2, MOCS1, MOGAT1, MORC4, MPDZ, MRAP, MT1M, MT1X, MTARC1, MTCL2, MUC20, MVK, MYH3, MYL5, MYMX, MYO1E, N4BP3, NAALAD2, NAV2, NAV3, NBEAL1, NBPF1, NFKB2, NFKBIE, NGF, NGFR, NHS, NIBAN2, NLGN1, NLGN2, NLGN4X, NNAT, NODAL, NOL3, NOSTRIN, NOTCH4, NPHP3, NPR1, NPY5R, NR2F1, NRBF2, NRP1, NRP2, NWD2, NXF1, OLFML2B, OLFML3, OPHN1, OPLAH, OPN3, PACRGL, PALM, PARD3B, PC, PCDH12, PCDH18, PCDHB12, PCDHB15, PCDHB2, PCDHB6, PCDHGA10, PCDHGA9, PCDHGB6, PDE1A, PDE7B, PDGFRB, PDZD2, PDZRN4, PFKFB1, PFKFB3, PFKFB4, PGAP1, PGGHG, PGM2L1, PHF23, PHKG1, PHLDB1, PHYHD1, PI3, PLAAT3, PLEKHA5, PLEKHA7, PLEKHG6, PLEKHH3, PLEKHM1, PLIN1, PLIN4, PLIN5, PLK2, PLXNA4, PLXNB1, PMAIP1, PNMA8B, PNPLA2, PNPLA7, PODXL, POLN, POU3F3, PPP1R14A, PPP1R16B, PPP1R9A, PRICKLE2, PRIMA1, PRKAR2B, PRPSAP2, PRR16, PRR22, PRRG3, PRRG4, PRRT4, PRSS27, PTCHD3, PTGER3, PTPN14, PTPRD, PTPRG, PTPRS, PTX3, PUS3, RAB3A, RAB40B, RABGEF1, RAET1E, RAPGEF3, RAPGEF4, RASD1, RASIP1, RASL11B, RBFOX2, RBMS2, RBMS3, RGMA, RHCG, RNF121, RNF207, RNF215, RNF39, RNMT, ROBO3, ROR1, RPL7, RPS20, RPS4Y1, RSPO3, RTN4, S100A10, S100A2, S100A8, S100A9, S100B, SALL2, SASH1, SCD, SCN3A, SCNN1A, SCRG1, SEMA3G, SEMA4F, SEMA6B, SEMA6D, SESTD1, SGSM2, SHISA6, SHROOM4, SLC19A3, SLC25A25, SLC25A3, SLC25A43, SLC27A1, SLC29A4, SLC7A10, SLCO2A1, SMAD6, SNCG, SNED1, SNX33, SOCS3, SORCS2, SOX17, SPATS2, SPIN2B, SPINK5, SPNS2, SPRR1A, SPRR1B, SPRR2F, SPRR3, SPRY1, SPRY4, SPTBN5, SPTY2D1, SPX, SRPX, STAC, STARD8, STON1, STON1-GTF2A1L, STOX2, STX1B, SYNJ1, TACR2, TANC1, TANC2, TBC1D10A, TBC1D12, TBC1D16, TBC1D24, TDRD3, TECPR1, TENM1, TENM4, TFPI, TGFBR3, TGM1, THAP2, THSD1, TICAM1, TIE1, TIMP4, TLCD2, TLE1, TLL1, TLN2, TMEM100, TMEM132C, TMEM200B, TMEM255B, TMEM80, TMEM88, TNFRSF10B, TNMD, TOGARAM1, TOMM5, TPGS1, TPPP, TPT1, TRARG1, TRHDE, TRIM16, TRIM7, TRIM74, TRIOBP, TRIP10, TRMT9B, TRPC6, TRPV4, TSHZ2, TSLIG3C, TSPAN15, TSSK3, TTC28, TTYH2, TUBB3, TULP4, TYRO3, UBAP1L, UPK3B, UPK3BL1, USHBP1, VARS2, VKORC1L1, VPS9D1, VSIG10L, VSIG8, WFDC1, WNT2B, WTIP, YWHAG, ZBTB12, ZDHHC11B, ZDHHC15, ZFHX3, ZIC1, ZMAT2, ZMAT5, ZNF112, ZNF133, ZNF239, ZNF300, ZNF334, ZNF366, ZNF423, ZNF471, ZNF524, ZNF568, ZNF622, ZNF692, ZNF750, ZNF827, ZNF846
Column: mmc4.xlsx-Adipose_DOWN-Ensembl_Gene_ID

Genes (614): AADAT, AARS2, ABCA1, ABCA10, ABCA9, ABCC10, ABI2, ACACB, ACAP3, ACKR1, ACO1, ACVR1C, ACVR2B, ADAM11, ADAM33, ADAMTS1, ADAMTS12, ADAMTS15, ADAMTS3, ADAMTS4, ADAMTS5, ADAMTS7, ADAMTS9, ADAMTSL4, ADCY3, ADCY4, ADIPOQ, ADRA2A, AFG2B, AGAP4, AGPAT2, AK4, AKT3, ALDH1L1, ALDH3A1, ALDOC, ALOX12, AMOTL2, ANGPTL4, ANK2, ANKRD35, ANKRD65, ANKS3, AOC3, APBA2, ARHGAP10, ARHGAP42, ARHGEF10, ARHGEF15, ARHGEF4, ARL4D, ARL6, ARMCX4, ARSK, ASPA, ATF4, ATP23, B3GNT8, BCAR3, BCL2L2, BCL6B, BEND5, BICDL1, BNC2, BOK, BPHL, BRF1, BTBD19, BTBD3, BTNL9, BYSL, C11orf96, C15orf62, C1QTNF1, C1QTNF9, C2orf69, C2orf92, CACHD1, CALML6, CAMK1, CARHSP1, CASKIN2, CASTOR1, CBR3, CCDC102B, CCDC178, CCL2, CCL26, CCN1, CD300LG, CDC42BPA, CDH26, CDK3, CDKL5, CDKN2B, CDO1, CDON, CEBPD, CELSR1, CH25H, CHODL, CHRDL1, CHST12, CHST3, CHSY3, CIDEA, CIDEC, CLDN5, CLEC1A, CLEC3B, CLSTN2, CMA1, CNFN, CNTFR, CNTNAP1, CNTNAP3, COL27A1, COL4A1, COL4A2, COL4A5, COL5A3, COL8A2, COPG2, CRB2, CRISPLD2, CRNN, CROCC, CSAD, CSPG4, CSTA, CSTB, CTIF, CUEDC1, CYP4B1, CYP4X1, CYSRT1, DAPL1, DAXX, DCHS1, DCLK1, DCUN1D3, DDIT3, DEFB1, DEFB132, DENND2A, DENND2B, DEPP1, DGAT2, DIP2C, DIPK2B, DIXDC1, DLC1, DLK2, DMWD, DOCK1, DRC12, EBF3, ECHDC2, ECM1, EFS, EGFL6, EGFLAM, EID2B, ELFN1, ELOVL5, EML3, EMP1, ENDOU, ENO2, ENOSF1, EPHA1, EPHA2, EPHA4, EPHB3, ERO1A, EVA1C, EXD3, FABP4, FABP5, FADS2, FAM110C, FAM110D, FAM120C, FAM193B, FAM43B, FAM47E, FAM53C, FAM89A, FANCC, FARP1, FASN, FAT4, FBF1, FBXL18, FBXL8, FGD1, FGD5, FGFR1, FJX1, FLT4, FMO2, FOLR2, FRAS1, FRMD1, FRMD4A, FTO, FTSJ3, FZD10, FZD4, G0S2, GABRE, GALNT16, GARNL3, GAS1, GFOD2, GFPT2, GHR, GJA4, GJA5, GLI2, GLI3, GLP2R, GLUL, GPAM, GPD1, GPHN, GPIHBP1, GPR4, GRAMD1C, GREB1L, GRHL1, GSTT2, GTF2A1L, GTF2IRD2B, GUCY1A2, GYG2, HAS1, HECTD2, HEPACAM, HHIPL1, HIGD1B, HILPDA, HIVEP3, HLA-DQA1, HLA-DQA2, HOXD8, HSPA12A, HSPA12B, HSPB1, IFI27, IGF1, IL17RD, IL1RN, IL36R, IL6, INF2, INSIG1, INTU, IRF7, ITGA7, ITIH5, ITPKC, ITSN1, KANK3, KANK4, KCNMB3, KCNT2, KCTD1, KIAA1614, KIF25, KIF7, KIRREL1, KLF14, KLF5, KLF8, KLHL13, KLK10, KLK8, KRT13, KRT15, KRT4, LAMA4, LAMA5, LAMC3, LCN10, LCN2, LCN6, LDB2, LDLRAD2, LGALS12, LGALS7, LGI4, LIPE, LLGL1, LMF1, LNX1, LONP1, LPAR6, LRMDA, LRP12, LVRN, MACF1, MAGI1, MAL, MAP1LC3C, MAP3K13, MAP3K6, MAP6D1, MARS2, MAST4, MCAM, MDFI, MEDAG, MEIS1, MEOX1, MEST, METTL1, MGARP, MIF, MIPEP, MMP19, MMRN2, MOCS1, MOGAT1, MORC4, MPDZ, MRAP, MT1M, MT1X, MTCL2, MUC20, MVK, MYH3, MYL5, MYO1E, N4BP3, NAALAD2, NAV2, NAV3, NBEAL1, NBPF1, NFKB2, NFKBIE, NGF, NGFR, NHS, NIBAN2, NLGN1, NLGN2, NLGN4X, NNAT, NODAL, NOL3, NOSTRIN, NOTCH4, NPHP3, NPR1, NPY5R, NR2F1, NRBF2, NRP1, NRP2, NWD2, NXF1, OLFML2B, OLFML3, OPHN1, OPLAH, OPN3, PACRGL, PALM, PALM2AKAP2, PARD3B, PC, PCDH12, PCDH18, PCDHB12, PCDHB15, PCDHB2, PCDHB6, PCDHGA10, PCDHGA9, PCDHGB6, PDE1A, PDE7B, PDGFRB, PDZD2, PDZRN4, PFKFB1, PFKFB3, PFKFB4, PGAP1, PGGHG, PGM2L1, PHF23, PHKG1, PHLDB1, PHYHD1, PI3, PIP4K2B, PLAAT3, PLEKHA5, PLEKHA7, PLEKHG6, PLEKHH3, PLEKHM1, PLIN1, PLIN4, PLIN5, PLK2, PLXNA4, PLXNB1, PMAIP1, PNMA8B, PNPLA2, PNPLA7, PODXL, POLN, POLR2J3, POU3F3, PPP1R14A, PPP1R16B, PPP1R9A, PRICKLE2, PRICKLE4, PRIMA1, PRKAR2B, PRPSAP2, PRR16, PRR22, PRRG3, PRRG4, PRRT4, PRSS27, PTCHD3, PTGER3, PTPN14, PTPRD, PTPRG, PTPRS, PTX3, PUS3, RAB3A, RAB40B, RABGEF1, RAET1E, RAPGEF3, RAPGEF4, RASD1, RASIP1, RASL11B, RBFOX2, RBMS2, RBMS3, RGMA, RHCG, RNF121, RNF207, RNF215, RNF39, RNMT, ROBO3, ROR1, RPL7, RPS20, RPS4Y1, RSPO3, RTN4, S100A10, S100A2, S100A8, S100A9, S100B, SALL2, SASH1, SCD, SCHIP1, SCN3A, SCNN1A, SCRG1, SEMA3G, SEMA4F, SEMA6B, SEMA6D, SESTD1, SGSM2, SHISA6, SHROOM4, SLC19A3, SLC25A25, SLC25A3, SLC25A43, SLC27A1, SLC29A4, SLC7A10, SLCO2A1, SMAD6, SNCG, SNED1, SNX33, SOCS3, SORCS2, SOX17, SPATS2, SPIN2A, SPINK5, SPNS2, SPRR1A, SPRR1B, SPRR2F, SPRR3, SPRY1, SPRY4, SPTBN5, SPTY2D1, SPX, SRPX, STAC, STARD8, STON1, STOX2, STX1B, SYNJ1, TACR2, TANC1, TANC2, TBC1D10A, TBC1D12, TBC1D16, TBC1D24, TDRD3, TECPR1, TENM1, TENM4, TFPI, TGFBR3, TGM1, THAP2, THSD1, TICAM1, TIE1, TIMP4, TLCD2, TLE1, TLL1, TLN2, TMEM100, TMEM132C, TMEM200B, TMEM255B, TMEM80, TMEM88, TNFRSF10B, TNMD, TOGARAM1, TOMM5, TPGS1, TPPP, TPT1, TRARG1, TRHDE, TRIM16, TRIM7, TRIM74, TRIOBP, TRIP10, TRMT9B, TRPC6, TRPV4, TSHZ2, TSLIG3C, TSPAN15, TSSK3, TTC28, TTYH2, TUBB3, TULP4, TYRO3, UBAP1L, UPK3B, USHBP1, VARS2, VKORC1L1, VPS9D1, VSIG10L, VSIG8, WASHC1, WFDC1, WNT2B, WTIP, YWHAG, ZBTB12, ZDHHC11B, ZDHHC15, ZFHX3, ZIC1, ZMAT2, ZMAT5, ZNF112, ZNF117, ZNF133, ZNF239, ZNF300, ZNF334, ZNF366, ZNF423, ZNF471, ZNF524, ZNF568, ZNF622, ZNF692, ZNF750, ZNF827, ZNF846
Column: mmc4.xlsx-Adipose_DOWN-Gene_Symbol

Genes (679): ABCA10, ABCA7, ABTB1, ACAP1, ACCS, ACTR2, ADA2, ADAM28, ADAM8, ADAMTSL4, ADAP2, ADCY7, ADGRE2, ADGRE5, ADIPOR1, AGO4, AGRP, AIF1, AKAP13, AKNA, ALDH3B1, ALOX5, ALOX5AP, ALPK1, AMHR2, AMPD3, ANKRD13D, ANKRD44, ANXA2R, AOAH, AP1S2, AP5B1, APAF1, APBB1IP, APOBR, APOL3, APOL6, AQP9, ARAP1, ARHGAP15, ARHGAP25, ARHGAP26, ARHGAP27, ARHGAP30, ARHGAP4, ARHGAP45, ARHGAP9, ARHGDIB, ARHGEF1, ARHGEF3, ARHGEF6, ARL11, ARL4C, ARPC1B, ARPC3, ARRB2, ASCC2, ATG16L2, ATP6V1B2, ATP8B4, B2M, BANK1, BCL2A1, BCL6, BID, BIN2, BNIP3L, BST1, BTG1, BTK, BTN2A1, BTN3A1, BTN3A2, BTN3A3, C19orf38, C1orf162, C3AR1, C3orf62, C5AR1, C5AR2, C9orf72, CALHM6, CAP1, CARD16, CARD8, CARD9, CASP1, CASP10, CASP4, CASP8, CCDC88B, CCNDBP1, CCNL1, CCNL2, CCR1, CCR5, CD14, CD163, CD1D, CD2, CD300A, CD300C, CD300E, CD302, CD33, CD37, CD3E, CD4, CD52, CD53, CD68, CD84, CD86, CD8A, CD93, CDA, CDC42SE1, CDKN2D, CELF2, CFLAR, CFP, CHFR, CHST11, CHST15, CIDEB, CIITA, CKLF, CLEC12A, CLEC2B, CLEC4A, CLEC4E, CLEC5A, CLEC7A, CMKLR1, CMTM6, CMTM7, CNPY3, CORO1A, CORO7, COTL1, CPPED1, CPVL, CREBRF, CRIP1, CSF1R, CSF2RB, CSF3R, CSGALNACT2, CSK, CST7, CTBS, CTSS, CXCR4, CYB5R4, CYBA, CYBB, CYBC1, CYRIB, CYSLTR2, CYTH1, CYTH4, CYTIP, DAZAP2, DBNL, DCAF12, DEF6, DENND1C, DENND2D, DENND3, DENND5A, DGKA, DGLUCY, DISC1, DOCK10, DOCK11, DOCK2, DOCK8, DOK2, DOK3, DTX3L, DUSP6, DYSF, EDEM2, EFHD2, EGLN2, EHBP1L1, EIF4E3, ELF1, ELF4, EMB, EMILIN2, ERAP1, ERAP2, ERICH1, EVI2A, EVI2B, EVL, F13A1, FAM78A, FBXL5, FBXO7, FCER1G, FCGR1A, FCGR2A, FCGR2B, FCGR3A, FCGRT, FCHO1, FCN1, FERMT3, FES, FGD2, FGD3, FGL2, FGR, FKBP15, FKBP8, FLI1, FLT3LG, FMNL1, FOXN3, FPR1, FPR3, FRAT1, FXYD5, FYB1, GAB2, GAB3, GALNS, GBP2, GBP4, GCA, GIMAP1, GIMAP2, GIMAP4, GIMAP5, GIMAP6, GIMAP7, GIMAP8, GIT2, GLIPR1, GLIPR2, GMFG, GMIP, GNAI2, GPBAR1, GPCPD1, GPR183, GPR65, GPR84, GPSM3, GRK2, GRK3, GRK6, GSAP, GYPC, GZMA, H3-3A, HACD4, HAVCR2, HCK, HCLS1, HCST, HECA, HK3, HLA-A, HLA-B, HLA-C, HLA-DMA, HLA-DMB, HLA-DPB1, HLA-E, HLA-F, HLX, HPSE, HSD17B11, HSPBAP1, ICAM2, ICAM3, IFI30, IFNAR2, IFNGR1, IFNGR2, IGSF6, IKBKB, IKZF1, IL10RA, IL10RB, IL16, IL17RA, IL1RAP, IL27RA, IL2RG, IL4R, IL6R, IL7R, INPP5D, INTS6L, IRAK3, IRAK4, IRF1, IRF9, ITGAL, ITGAM, ITGAX, ITGB2, JAK1, JAK3, JAML, KCNAB2, KCNE3, KLF2, KLF6, LAIR1, LAPTM5, LAT, LAT2, LCP1, LCP2, LFNG, LGALS9, LILRA2, LILRA5, LILRA6, LILRB1, LILRB2, LILRB3, LILRB4, LIMD2, LIMK2, LITAF, LMO2, LPAR2, LRMDA, LRRC25, LRRFIP1, LRRK2, LSP1, LST1, LTA4H, LTB, LTK, LY96, LYN, LYST, LYZ, MAN2B1, MANBA, MAP3K1, MAP3K2, MAP3K3, MAP3K8, MAPK14, MARCHF1, MARF1, MBNL1, MCL1, MEFV, MEGF9, MFSD1, MGAT4A, MILR1, MKNK1, MLKL, MNDA, MOB3C, MPEG1, MPP1, MPPE1, MR1, MS4A4E, MS4A6A, MS4A7, MSL1, MX2, MXD1, MYD88, MYO15B, MYO1F, MYO1G, MYO9B, N4BP1, N4BP2L1, NAAA, NADK, NAGK, NAMPT, NBEAL2, NCF1, NCF2, NCF4, NCKAP1L, NDST2, NFAM1, NFKBIZ, NIBAN1, NIN, NKG7, NLRC3, NLRC4, NLRC5, NLRP1, NLRP3, NMI, NMUR1, NOD1, NOTCH1, NPIPB5, NPL, NRROS, NSMAF, NUMB, OGFRL1, OSCAR, OSTF1, OXER1, P2RX1, P2RX4, P2RX7, P2RY13, PAG1, PAN3, PARP10, PARP15, PARP4, PARP8, PARP9, PARVG, PBX2, PCED1B, PDE7A, PELI1, PGS1, PHF21A, PIK3AP1, PIK3CD, PIK3IP1, PIK3R5, PILRA, PLA2G7, PLBD1, PLCB2, PLCL2, PLEK, PLEKHO1, PLEKHO2, PLXNC1, PNRC1, PPM1M, PPP1R18, PPP1R21, PPP2R5A, PRAM1, PREX1, PRF1, PRKCD, PSD4, PSMB10, PSMB9, PSTPIP1, PSTPIP2, PTAFR, PTGER2, PTGER4, PTK2B, PTPN18, PTPN22, PTPN6, PTPRC, PTPRCAP, PTPRE, PTPRJ, PYCARD, PYGL, QPCT, R3HDM4, RAB11FIP1, RAB27A, RAB37, RAB3D, RAC2, RASA3, RASAL3, RASGEF1B, RASGRP2, RASGRP4, RASSF2, RASSF3, RBL2, RCSD1, REL, RELT, RENBP, RGL4, RGS14, RGS19, RHBDF2, RHOG, RIN3, RIPK3, RIPOR2, RIT1, RNASE2, RNASE6, RNASEK, RNASEL, RNASET2, RNF130, RNF144B, RNF149, RNF166, RNF213, RNF24, RP2, RPS6KA1, RTP4, RUFY1, S100A12, S1PR4, SAMD9L, SAMHD1, SAMSN1, SASH3, SATB1, SCARF1, SCPEP1, SDCBP, SECTM1, SELL, SELPLG, SEMA4A, SEMA4D, SF3B1, SFI1, SH2D3C, SH3BP1, SH3BP2, SHKBP1, SIGLEC1, SIGLEC10, SIGLEC11, SIGLEC14, SIGLEC7, SIGLEC9, SIPA1, SIRPB2, SLA, SLAMF8, SLC11A1, SLC12A6, SLC12A9, SLC15A3, SLC22A15, SLC25A37, SLC37A2, SLC43A2, SLC45A4, SLC6A2, SLC6A6, SLC8B1, SLC9A8, SLCO3A1, SMAP2, SMCHD1, SNAP23, SNX10, SNX20, SORL1, SOS2, SP100, SP110, SP140L, SPATA13, SPI1, SPOPL, SRGN, SSH2, ST8SIA4, STAB1, STAT2, STAT5B, STAT6, STEAP4, STK10, STK17B, STK38, STRADA, STX11, STXBP2, SUCNR1, SULT1A1, SUN2, SUSD1, SUSD6, SYK, SYNE3, TAGAP, TAPBPL, TASL, TBC1D10C, TBXAS1, TCF7, TCIRG1, TEP1, TET2, TFEC, TGFB1, TGOLN2, THEMIS2, TIPE2, TLE3, TLR1, TLR2, TLR4, TLR5, TLR6, TMBIM4, TMC6, TMC8, TMEM106A, TMEM140, TMEM150B, TMEM170B, TMEM273, TMEM91, TNFAIP2, TNFRSF10C, TNFRSF14, TNFRSF1B, TNFSF13B, TNFSF14, TRANK1, TREM2, TREML1, TRERF1, TRIM21, TRIM22, TRIM25, TRIM34, TRIM38, TRPV2, TSC22D3, TTLL3, TYMP, TYROBP, UBA7, UBE2D1, UNC13D, USF1, USP15, USP3, USP4, VASP, VAV1, VENTX, VNN2, VSIR, WAS, WASHC2C, WDFY2, WIPF1, WWP2, XAF1, XPO6, YPEL3, ZAP70, ZBTB34, ZEB2, ZMAT1, ZNF266, ZNF276, ZNF333, ZNF438, ZNF439, ZNF516, ZNF641, ZNF700, ZRSR2, ZXDC
Column: mmc4.xlsx-Adrenal_UP-Ensembl_Gene_ID

Genes (685): ABCA10, ABCA7, ABTB1, ACAP1, ACCS, ACTR2, ADA2, ADAM28, ADAM8, ADAMTSL4, ADAP2, ADCY7, ADGRE2, ADIPOR1, AGO4, AGRP, AIF1, AKAP13, AKNA, ALDH3B1, ALOX5, ALOX5AP, ALPK1, AMHR2, AMPD3, ANKRD13D, ANKRD44, ANXA2R, AOAH, AP1S2, AP5B1, APAF1, APBB1IP, APOBR, APOL3, APOL6, AQP9, ARAP1, ARHGAP15, ARHGAP25, ARHGAP26, ARHGAP27, ARHGAP30, ARHGAP4, ARHGAP45, ARHGAP9, ARHGDIB, ARHGEF1, ARHGEF3, ARHGEF6, ARL11, ARL4C, ARPC1B, ARPC3, ARRB2, ASCC2, ATG16L2, ATP6V1B2, ATP8B4, B2M, BANK1, BCL2A1, BCL6, BID, BIN2, BNIP3L, BST1, BTG1, BTK, BTN2A1, BTN3A1, BTN3A2, BTN3A3, C19orf38, C1orf162, C3AR1, C3orf62, C5AR1, C5AR2, C9orf72, CALHM6, CAP1, CARD16, CARD8, CARD9, CASP1, CASP10, CASP4, CASP8, CCDC88B, CCL23, CCNDBP1, CCNL1, CCNL2, CCR1, CCR5, CD14, CD163, CD1D, CD2, CD300A, CD300C, CD300E, CD302, CD33, CD37, CD3E, CD4, CD52, CD53, CD68, CD84, CD86, CD8A, CD93, CDA, CDC42SE1, CDKN2D, CELF2, CFLAR, CFP, CHFR, CHST11, CHST15, CIDEB, CIITA, CKLF, CLEC12A, CLEC2B, CLEC4A, CLEC4E, CLEC5A, CLEC7A, CMKLR1, CMTM6, CMTM7, CNPY3, CORO1A, CORO7, COTL1, CPPED1, CPVL, CREBRF, CRIP1, CSF1R, CSF2RB, CSF3R, CSGALNACT2, CSK, CST7, CTBS, CTSS, CXCR4, CYB5R4, CYBA, CYBB, CYBC1, CYRIB, CYSLTR2, CYTH1, CYTH4, CYTIP, DAZAP2, DBNL, DCAF12, DEF6, DENND1C, DENND2D, DENND3, DENND5A, DGKA, DGLUCY, DISC1, DOCK10, DOCK11, DOCK2, DOCK8, DOK2, DOK3, DTX3L, DUSP6, DYSF, EDEM2, EFHD2, EGLN2, EHBP1L1, EIF4E3, ELF1, ELF4, EMB, EMILIN2, ERAP1, ERAP2, ERICH1, EVI2A, EVI2B, EVL, F13A1, FAM78A, FBXL5, FBXO7, FCER1G, FCGR1A, FCGR2A, FCGR2B, FCGR2C, FCGR3A, FCGRT, FCHO1, FCN1, FERMT3, FES, FGD2, FGD3, FGL2, FGR, FKBP15, FKBP8, FLI1, FLT3LG, FMNL1, FOXN3, FPR1, FPR3, FRAT1, FXYD5, FYB1, GAB2, GAB3, GALNS, GBP2, GBP4, GCA, GIMAP1, GIMAP2, GIMAP4, GIMAP5, GIMAP6, GIMAP7, GIMAP8, GIT2, GLIPR1, GLIPR2, GMFG, GMIP, GNAI2, GPBAR1, GPCPD1, GPR183, GPR65, GPR84, GPSM3, GRK2, GRK3, GRK6, GSAP, GYPC, GZMA, H3-3A, HACD4, HAVCR2, HCK, HCLS1, HCST, HECA, HK3, HLA-A, HLA-B, HLA-C, HLA-DMA, HLA-DMB, HLA-DPB1, HLA-E, HLA-F, HLX, HPSE, HSD17B11, HSPBAP1, ICAM2, ICAM3, IFI30, IFNAR2, IFNGR1, IFNGR2, IGSF6, IKBKB, IKBKE, IKZF1, IL10RA, IL10RB, IL16, IL17RA, IL1RAP, IL27RA, IL2RG, IL4R, IL6R, IL7R, INPP5D, INTS6L, IRAK3, IRAK4, IRF1, IRF9, ITGAL, ITGAM, ITGAX, ITGB2, JAK1, JAK3, JAML, KCNAB2, KCNE3, KLF2, KLF6, LAIR1, LAPTM5, LAT, LAT2, LCP1, LCP2, LFNG, LGALS9, LILRA2, LILRA5, LILRB1, LILRB2, LILRB3, LILRB4, LIMD2, LIMK2, LITAF, LMO2, LPAR2, LRMDA, LRRC25, LRRFIP1, LRRK2, LSP1, LST1, LTA4H, LTB, LTK, LY96, LYN, LYST, LYZ, MAN2B1, MANBA, MAP3K1, MAP3K2, MAP3K3, MAP3K8, MAPK14, MARF1, MBNL1, MCL1, MEFV, MEGF9, MFSD1, MGAT4A, MILR1, MKNK1, MLKL, MNDA, MOB3C, MPEG1, MPP1, MPPE1, MR1, MS4A4E, MS4A6A, MS4A7, MSL1, MX2, MXD1, MYD88, MYO15B, MYO1F, MYO1G, MYO9B, N4BP1, N4BP2L1, NAAA, NADK, NAGK, NAMPT, NBEAL2, NBPF14, NBPF15, NCF1, NCF2, NCF4, NCKAP1L, NCOA4, NDST2, NFAM1, NFKBIZ, NIBAN1, NIN, NKG7, NLRC3, NLRC4, NLRC5, NLRP1, NLRP3, NMI, NMUR1, NOD1, NOTCH1, NPIPB4, NPL, NRROS, NSMAF, NUMB, OGFRL1, OSCAR, OSTF1, OXER1, P2RX1, P2RX4, P2RX7, P2RY13, PAG1, PAN3, PARP10, PARP15, PARP4, PARP8, PARP9, PARVG, PBX2, PCED1B, PDE7A, PELI1, PGS1, PHF21A, PIK3AP1, PIK3CD, PIK3IP1, PIK3R5, PILRA, PLA2G7, PLBD1, PLCB2, PLCL2, PLEK, PLEKHO1, PLEKHO2, PLXNC1, PNRC1, PPM1M, PPP1R18, PPP1R21, PPP2R5A, PRAM1, PREX1, PRF1, PRKCD, PSD4, PSMB10, PSMB9, PSTPIP1, PSTPIP2, PTAFR, PTGER2, PTGER4, PTK2B, PTPN18, PTPN22, PTPN6, PTPRC, PTPRCAP, PTPRE, PTPRJ, PYCARD, PYGL, QPCT, R3HDM4, RAB11FIP1, RAB27A, RAB37, RAB3D, RAC2, RASA3, RASAL3, RASGEF1B, RASGRP2, RASGRP4, RASSF2, RASSF3, RASSF5, RBL2, RCSD1, REL, RELT, RENBP, RGL4, RGS14, RGS19, RHBDF2, RHOG, RIN3, RIPK3, RIPOR2, RIT1, RNASE2, RNASE6, RNASEK, RNASEL, RNASET2, RNF130, RNF144B, RNF149, RNF166, RNF213, RNF24, RP2, RPS6KA1, RTP4, RUFY1, S100A12, S1PR4, SAMD9L, SAMHD1, SAMSN1, SASH3, SATB1, SCARF1, SCPEP1, SDCBP, SECTM1, SELL, SELPLG, SEMA4A, SEMA4D, SF3B1, SFI1, SH2D3C, SH3BP1, SH3BP2, SHKBP1, SIGLEC1, SIGLEC10, SIGLEC11, SIGLEC14, SIGLEC7, SIGLEC9, SIPA1, SIRPB2, SLA, SLAMF8, SLC11A1, SLC12A6, SLC12A9, SLC15A3, SLC22A15, SLC25A37, SLC37A2, SLC43A2, SLC45A4, SLC6A2, SLC6A6, SLC8B1, SLC9A8, SLCO3A1, SMAP2, SMCHD1, SNAP23, SNX10, SNX20, SORL1, SOS2, SP100, SP110, SP140L, SPATA13, SPI1, SPOPL, SRGN, SSH2, ST8SIA4, STAB1, STAT2, STAT5B, STAT6, STEAP4, STK10, STK17B, STK38, STRADA, STX11, STXBP2, SUCNR1, SULT1A1, SUN2, SUSD1, SUSD6, SYK, SYNE3, TAGAP, TAPBPL, TASL, TBC1D10C, TBXAS1, TCF7, TCIRG1, TEP1, TET2, TFEC, TGFB1, TGOLN2, THEMIS2, TIPE2, TLE3, TLR1, TLR2, TLR4, TLR5, TLR6, TMBIM4, TMC6, TMC8, TMEM106A, TMEM140, TMEM150B, TMEM170B, TMEM273, TMEM91, TNFAIP2, TNFRSF10C, TNFRSF14, TNFRSF1B, TNFSF13B, TNFSF14, TRANK1, TREM2, TREML1, TRERF1, TRIM21, TRIM22, TRIM25, TRIM34, TRIM38, TRPV2, TSC22D3, TTLL3, TXNIP, TYMP, TYROBP, UBA7, UBE2D1, UNC13D, USF1, USP15, USP3, USP4, VASP, VAV1, VENTX, VNN2, VSIR, WAS, WASHC2A, WDFY2, WIPF1, WWP2, XAF1, XPO6, YPEL3, ZAP70, ZBTB34, ZEB2, ZMAT1, ZNF117, ZNF266, ZNF276, ZNF333, ZNF438, ZNF439, ZNF516, ZNF641, ZNF700, ZRSR2, ZXDC
Column: mmc4.xlsx-Adrenal_UP-Gene_Symbol

Paper: PMC6961210 (part 1 of 10)
